Paper: PMC4983648
Gene lists read by software from the paper's tables and supplementary files (Rummagene). Names were converted to human gene symbols, whatever the organism studied; row order is not kept.

Column: mmc2.xlsx-CNV-Unnamed_1; mmc2.xlsx-CNV-Unnamed_24
Genes (13): AMELX AMELY ATP11C CLIC6 IL13RA1 ITGBL1 LAMA3 LNX2 RPP30 SMCHD1 SRY SYNJ1 VPS26C
